Paper: PMC5506416
Gene lists read by software from the paper's tables and supplementary files (Rummagene). Names were converted to human gene symbols, whatever the organism studied; row order is not kept.

Column: ACEL-16-716-s003.docx-0-Gene_symbol
Caption: and CI including 3525 downregulated and 2689 upregulated genes in LLI (Fig. 1, Table **S1**)  Fig. S3 Cross sectional mRNA regulation of three selected genes. Fig. S4 mRNA expression of genes correlating with age. Table S1 The top 25 up‐ and downregulated genes in LLI. Table S2 All the significantly represented biological processes with respect to the genes upregulated and downregulated in LLI (in the German samples). Table S3 The top 50 cis‐eQTLs associated with differentially expressed genes. Table S4 The top 50 G×A interaction effects exhibited by differentially expressed genes. Table S5 The top 50 genes with heritable transcriptional activity; the best fit model for these genes was AE (A=additive genetic effect, E=unique environmental effect). Table S6 List of 80 candidate genes and the TaqMan assays used for validation  Click here for additional data file
Genes (48): ABLIM1 ANKRD22 AQP3 BATF2 CACHD1 CAMK4 CCR7 CD248 CHMP7 CIMAP1B DES DNAJC1 EDAR EEIG1 FAM20A FCGR1A GPRASP1 HOXB7 KLHL3 LGALS1 LRRN3 MANEAL MS4A4A N4BP3 NELL2 NIPAL3 NOG NPAS2 NT5E PAQR4 PDGFRB PHLDA3 POLB PSMB8 RASGRF2 RCAN3 RIPK3 SAP30 SERPINE2 SFRP5 SLC27A3 SPTBN1 SQOR TRIP4 VAMP5 ZBP1 ZFYVE9 ZNF549

Column: ACEL-16-716-s003.docx-2-Gene_symbol
Genes (12): ADGRB2 ATAD5 CCL28 IGF2BP3 L2HGDH LMO7 LRRC20 LRRN2 LYPD3 PEX11G SAV1 SDR42E1

Column: ACEL-16-716-s003.docx-3-Gene_symbol
Genes (30): ADGRB2 BCO2 BEND4 BFSP1 CCL23 EDAR FEZ1 FOXD2 GINS2 GSPT2 HJURP HSF5 KCNH8 LRRC20 LYPD3 MOSMO MT1E NFIA NT5E NTMT1 PEX11G RAB6C RADX RSPH9 SLC60A1 SOX7 TSPAN6 WHAMM ZNF225 ZNF45

Column: ACEL-16-716-s003.docx-4-Gene_symbol
Genes (35): ADAMTS8 APOBEC3B BEGAIN BTN3A2 CCDC163 CHRNA7 CNTNAP2 COL9A3 DCLK2 DPYSL4 ERAP2 FAM110C GAS1 GSTM1 HLA-DQA2 HLA-DQB1 HLA-DRB5 LIAT1 LILRA3 LRRC37A2 MDGA1 MTUS2 MYCBPAP NIPAL4 NNAT PAWR PGM5 PPP1R17 RGS17 SIGLEC14 SIRAL2 SPATA20 TCL1B TREML4 ZNF630

Column: ACEL-16-716-s003.docx-5-Gene_symbol
Genes (80): AMH ANK3 APOL4 ARG1 ASGR2 ATF3 AXIN2 BATF2 BLVRA C1QA C1QC C8G CAPG CCL23 CCL4 CLEC3B CTSG CTSK CTSL CXCL10 CYB5R2 DDB2 DYNLT1 ELANE ELF3 ETS1 ETV7 FEZ1 FZD4 GSTM4 GZMH HIVEP2 HOXB7 HP IFNG IGFBP2 LAP3 LMCD1 LRRN3 LXN MAN1C1 MAPK8IP1 MARCO MDK MDP1 MMP23B NAALADL1 NGFR NR1H3 NRG1 NT5C3B NUDT18 PDGFRB PHETA2 PLAAT3 PLAG1 PPP1R3G PRKCA PRSS23 PRTN3 RAPGEF3 RNASE3 RNASE4 SARNP SATB1 SATB2 SEPTIN4 SERPINB10 SFRP5 SMTNL1 SPHK1 SPTBN1 TBKBP1 TCN1 TSPYL5 ZNF135 ZNF154 ZNF229 ZNF551 ZSCAN9
